Gene lists read by software from the paper's tables and supplementary files (Rummagene). Names were converted to human gene symbols, whatever the organism studied; row order is not kept.

Genes (14): YBX1, IGF2BP3, PRRC2A, RBM15B, DNMT3A, YTHDC1, IGF2BP2, WTAP, IGF2BP1, TRMT6, METTL3, NSUN5, ALKBH5, DNMT1
Column: jhc-10-2383.nxml--Symbols
Caption: genes identified from single-cell RNA sequencing (scRNA-seq) with different cell types is shown in **Table 1**  The Dysregulated m6A/m5C/m1A Genes Identified from the scRNA-Seq in Different Cell Types in the HCC vs the Adjacent Para-Cancerous Liver TissueALKBH5DNMT1DNMT3AIGF2BP2METTL3NSUN5PRRC2ARBM15BTRMT6WTAPYBX1YTHDC1IGF2BP1IGF2BP3

Paper: PMC10758181
